Gene lists read by software from the paper's tables and supplementary files (Rummagene). Names were converted to human gene symbols, whatever the organism studied; row order is not kept.

Genes (31): CDK1, MYH11, MAP4K1, IGSF1, NSDHL, ACSL4, GBP6, STRBP, MYC, ETS2, VDR, PIGQ, PDHX, LAMA4, EIF4E, MGLL, BLVRB, ERO1A, FYN, FURIN, PSMC4, GSTM1, BCAM, ATRX, MYL9, BTG1, CFD, RGS16, TG, KRT31, CDKN1B
Column: JCMM-28-e18520-s002.xlsx-Supplementary_Table_2-NINJ1

Genes (31): NPC1, KLF3, FBLN5, GSR, HPRT1, TCF19, LCP2, SGCE, ODC1, RELN, ACSS1, JAK2, FMO1, DCT, LIG3, SLC6A8, RAB3GAP1, TK2, CISH, RARS1, ELP1, PTPRJ, BRS3, AGPAT3, CCL19, SERPINB6, MYH9, ADCYAP1, MFN2, SLAMF1, CTH
Column: JCMM-28-e18520-s002.xlsx-Supplementary_Table_2-ZBTB10

Genes (31): LCK, PLA2G4A, BGN, CALU, PSME3, KCNN4, ASNS, GNAI1, AIFM1, SLC16A3, PSMB10, USP1, ALOX15, CASP6, IGF1, RAD1, ENO3, LEFTY2, EPB41, PDLIM5, TNFSF11, CDC6, GLA, BAZ2A, WWP1, NUP50, FARP1, CSTF3, HLA-G, NUDT11, TKTL1
Column: JCMM-28-e18520-s002.xlsx-Supplementary_Table_2-PLPP3

Genes (31): BPHL, ACAA2, PRRX1, BCL2L1, TMEM176A, NUPR1, MAPK14, FSHB, GLRX, CKB, RPL39, GTF2H5, IDH3A, PIK3CB, HIF1A, FARP1, IDH3G, GPX4, RPL22, LAMP2, SYNPO, SLC7A5, MT2A, CFP, MT1E, LBR, MEP1B, PRCP, ADD3, ANG, DDX21
Column: JCMM-28-e18520-s002.xlsx-Supplementary_Table_2-KLF4

Genes (31): LRRC8C, HPRT1, PDLIM3, RIPK1, SRD5A3, POLR3G, SCG3, RBL1, HNRNPA3, AHR, FST, EIF3J, NLGN2, NBN, GNA15, TMEM9B, TNFRSF12A, IL1R1, IDUA, RHOF, SRI, ATP7A, C1QA, TCN2, LIFR, AMFR, LGALS1, ETFB, USP8, KCNH2, MAP4K1
Column: JCMM-28-e18520-s002.xlsx-Supplementary_Table_2-CXCL11

Genes (31): MINDY1, METAP1, EZH1, SDC3, RHOG, BOLA2, ENTPD5, CDKN2AIP, MGMT, KLRK1, GPX3, ACACA, PTGS2, ECT2, PTTG1, INPP4B, PREB, NCBP1, DHRS2, NUMA1, MT2A, TNNI3, HMGCS2, GFI1, COX11, COL2A1, YWHAH, ABCE1, FMOD, CCNE1, NMI
Column: JCMM-28-e18520-s002.xlsx-Supplementary_Table_2-SAT1

Genes (31): SDC3, POM121, RAD54L, PPT1, ISCU, ELOVL3, UBR7, PTGER3, L3MBTL4, MAOA, ECHS1, EPB41, RPLP0, NXT1, PVALB, UPP1, IGFBP5, FOS, ID2, QDPR, HDLBP, ALDOA, IL33, CD8B, GPX4, CASP3, CTSB, PARVA, RHOG, GTF3C5, TNFRSF1A
Column: JCMM-28-e18520-s002.xlsx-Supplementary_Table_2-CSF1

Genes (30): KRT8, GPHN, GEM, TCHH, F2, IGFBP4, SH3BGRL2, TFF2, MCM2, ITGB3, COL5A1, ACSM3, PTP4A3, S100A9, ATG4A, EFNA5, PMPCA, IL12RB2, MAFB, LAMP2, PLEK, RAPGEF6, PSMB2, MPC2, CRAT, ABCE1, ZNF365, TIPARP, TPBG, POLE4
Column: JCMM-28-e18520-s002.xlsx-Supplementary_Table_2-GPR183

Genes (31): TDRD7, PFKFB3, CDA, CLDN9, PIM1, ATP6V0B, LCP1, PYCR1, PLAUR, APOC3, SSTR4, IL6, EPHA2, PKP1, DMRT1, ADAMTS5, ELF4, PSMD12, SLC29A1, EIF1AX, NPFFR2, MFHAS1, BDNF, TUBG1, SNX9, CYB5B, LTC4S, SLC37A1, KIF22, ITGB1, PRP4K
Column: JCMM-28-e18520-s002.xlsx-Supplementary_Table_2-PMEPA1

Genes (30): SLC24A3, P2RY1, PCGF5, CXCL1, ALYREF, ANXA2, SLC25A5, GPX4, HSPA13, UCK2, HSPB8, B4GALT1, LY86, TFF3, MYLK, COPZ2, PLEC, NGF, HIF1A, AMH, D2HGDH, CSAD, SC5D, YWHAE, MYL4, IFNAR1, CTCF, JUN, GAD1, ID1
Column: JCMM-28-e18520-s002.xlsx-Supplementary_Table_2-PTPRE

Genes (31): PDCD1, ADSL, CA2, ARID4A, RNF19A, ICOSLG, STC1, TGFB1, CFTR, VTN, F3, MCM7, GGH, EIF4E3, MAPKAPK3, CNOT9, SNAI2, ACHE, USP11, FCGR2B, CANX, PGAM2, FOXC1, SSPN, STAU1, CALCR, EGFR, MRPL40, IFITM3, BMP2, DLST
Column: JCMM-28-e18520-s002.xlsx-Supplementary_Table_2-TLR2

Genes (30): SQOR, TUBB, SCN8A, COX15, ID2, SLC7A11, SFRP1, TIMP3, CUL1, SUCLA2, SLC16A7, JAM3, ESRP2, YWHAQ, CHRNG, BTG2, KIF20A, VAMP8, NPR2, GBP2, ICAM2, ICOS, DDIT3, GAL, RNASEL, ARHGDIA, RASGRP1, GNAI2, RPN1, SERPINA3
Column: JCMM-28-e18520-s002.xlsx-Supplementary_Table_2-ACKR3

Genes (31): AURKA, IP6K1, VDAC1, UPF1, PLOD3, MTARC2, SERTAD3, EMP1, PFKP, ALCAM, KCNE2, RGS16, HSPA4, REV3L, CASP9, PKIA, ETFDH, SMC6, GYS2, SDHA, IGF1R, CD274, ACOX2, PRKCA, TOB1, ATP2B1, NTRK3, IFITM1, PRKCG, CYB5A, SLC11A2
Column: JCMM-28-e18520-s002.xlsx-Supplementary_Table_2-KLF10

Genes (29): FDFT1, CDH15, RPS9, DLD, SLC37A4, NAV2, KCNJ2, HNF4A, FHL2, CTSS, DR1, PPT1, IRAK1, LTB, ALAS1, CD38, MFSD6, HRG, EDF1, NIBAN1, CAV1, HOXB1, XPNPEP1, ADIPOR1, FBXO5, ZW10, IL6, SMARCC1, NBL1
Column: JCMM-28-e18520-s002.xlsx-Supplementary_Table_2-MARCKS

Genes (30): NUSAP1, ENPP1, TYR, PA2G4, SHC1, ITIH5, ASNS, ZBP1, CXCR4, MNAT1, GSDME, LY6E, APLP1, LHPP, ABCC5, DNM1L, OSTC, SFN, TBK1, HDAC5, SLC25A4, SNRPD2, KIT, KLHDC8A, DNAJC1, S100A1, MTIF2, PLSCR1, USP12, FGF18
Column: JCMM-28-e18520-s002.xlsx-Supplementary_Table_2-LAMB3

Genes (29): APBB2, EFNA3, ANXA1, CPE, FKBP4, IRF7, PXN, TPSAB1, SDHC, SMC2, IL18R1, OPN3, GNB2, CD302, BANK1, DCUN1D1, GLUL, SSRP1, CNTFR, TMED2, SEC11A, GZMA, CPT1A, FBLN2, MPZL2, UPP1, HNRNPU, ATP6AP1, IL33R
Column: JCMM-28-e18520-s002.xlsx-Supplementary_Table_2-CEBPB

Genes (29): IL5, NASP, BCAR1, TOP2A, PIK3CD, ABHD2, MSX1, BCAT1, CD81, RBM14, MYO1C, CYP4A22, ATL2, STIP1, CP, STX3, SLC25A20, ALDH1L1, IL10, SPARCL1, AARS1, ARF4, WNK4, CLU, NAP1L1, TOR1B, GFUS, CD55, HDDC2
Column: JCMM-28-e18520-s002.xlsx-Supplementary_Table_2-TRIP10

Genes (29): NPHS1, DCAF10, AR, ISG20, IFNGR1, CD96, KLF7, CD2AP, ABCB1, AURKA, HSPA5, RBCK1, ANP32E, FGFR3, DLC1, ACSL1, EIF5, CBR1, RPA2, KCNA3, NFASC, PSMD3, PTX3, LIF, GPAT4, MTRR, PSMB5, RAE1, GABARAPL1
Column: JCMM-28-e18520-s002.xlsx-Supplementary_Table_2-F2RL1

Genes (29): ENO2, MT1E, APOE, PSMD13, SCGB1A1, PDE4B, UMPS, COL1A1, COX17, LPCAT3, USH1C, AQP7, YPEL5, PIK3R3, SLC20A1, SLC39A6, GNB2, RRM1, CSK, RPL36, PLIN2, HAS2, B3GNT3, FZD8, AKAP13, HMGB3, SQLE, CCN2, SGK1
Column: JCMM-28-e18520-s002.xlsx-Supplementary_Table_2-KLF9

Genes (29): CHST3, GPX3, MVP, PGM1, HDAC6, ID2, CSF2RA, HIF1A, CYP1A1, FAM162A, SF3A1, ORC6, SEC14L1, EIF1B, IPO7, CYB5R3, JUN, TKT, DBP, DYRK2, MRAS, MADD, ISG20, CCDC106, SDC3, DCBLD2, IL18R1, SYT12, SLC12A4
Column: JCMM-28-e18520-s002.xlsx-Supplementary_Table_2-LDLR

Genes (29): CDK4, TPD52, CEP131, AHNAK, LAMP3, HAS2, TMEM97, RAD21, USP15, IL7, PLA2G7, AK3, TOMM22, RNF19B, PRDX6, PAX3, BTBD3, LDHC, LSM7, PRKACA, PDE4DIP, SIRPA, UQCRC1, CD44, FERMT2, PPP2R5B, PLK1, CCL2, GALE
Column: JCMM-28-e18520-s002.xlsx-Supplementary_Table_2-TGIF1

Genes (29): PRKCH, ERH, RIOK3, IL2RG, LXN, ICOSLG, ERP29, AGL, BCAP31, BATF, MED24, GLRX, PRKCD, VPREB1, NUDT21, SLC46A3, CDK5R1, VIP, SLC67A1, ACAT1, POLE, CDK4, S100A12, DKK1, BPGM, CAT, LLGL1, GRB7, ARPP19
Column: JCMM-28-e18520-s002.xlsx-Supplementary_Table_2-RNF19B

Genes (28): NPM1, DNMBP, ERBB3, STEAP3, ICA1, OMD, STARD3, CD70, CDKN1A, GRB2, COPS5, FLNC, ATG4B, MRPS11, CENPA, SIDT2, BCL11B, RASAL2, SNAI2, MAPK13, CMTR1, TSHB, RPL14, TNFRSF8, H2AZ1, B4GALNT2, RBX1, PTGDS
Column: JCMM-28-e18520-s002.xlsx-Supplementary_Table_2-DRAM1

Genes (28): IL10RA, PHEX, PITPNC1, GAPDHS, SRSF6, CANT1, AUTS2, SYNGR2, GABARAPL2, HOXC10, HOMER1, FABP5, NEDD9, IL4R, DLAT, ETF1, ATP6V0C, BRMS1L, PPARGC1A, CACNA1F, RGS1, FOXJ2, MPP2, MARK2, PCNT, PARD6G, DST, PSMB3
Column: JCMM-28-e18520-s002.xlsx-Supplementary_Table_2-B4GALT1

Genes (28): RPS6KA5, COL9A1, PTGR1, SLC6A12, GNGT2, BCL2, ALMS1, DHCR24, CCL11, SLC35D1, TPM4, SAT1, GALM, GSK3B, MRPL15, MEST, TCEA1, B2M, CTPS1, KRT13, CAV3, EREG, IFRD1, SLC31A1, GMPR2, BIK, PDK4, AKR1B10
Column: JCMM-28-e18520-s002.xlsx-Supplementary_Table_2-DNAJB4

Genes (28): CYB5A, DOCK4, NUP205, AQP9, P2RX6, NME1, DCN, POU2F1, SQSTM1, BHLHE40, GCNT2, RAD50, KRT15, RIOK3, TPRKB, ADRM1, RIPK2, TIMM10, JAK1, PRELID3B, NCBP2, GAD2, KPTN, CUL4A, DCTN4, NRXN2, VEZF1, PDCD4
Column: JCMM-28-e18520-s002.xlsx-Supplementary_Table_2-CSF2

Genes (28): MAP3K20, CYP4F11, EPHA2, KCNMB2, FLNA, EOMES, TOB1, TRA2B, LDHA, GJA1, LPIN2, SLC7A1, RRP8, HAX1, EPHB2, BCL2L2, PPP1R3C, PTPRG, MMP12, RTN3, DST, HAS1, CD69, SORD, KRT15, PTPRD, GLO1, COX17
Column: JCMM-28-e18520-s002.xlsx-Supplementary_Table_2-PDE4B

Genes (28): FBXO4, IL4I1, CMPK2, KIFAP3, PAX4, CSE1L, KCNIP3, PMP22, KCNK5, COG2, IL1A, NOP2, FOXN3, LARGE1, MYD88, SLC30A3, FEZ1, NDUFAB1, PC, GPR65, MAPK8IP2, PHGDH, CHUK, SERPINE1, PSMB10, ECI1, SLC7A2, KLHL24
Column: JCMM-28-e18520-s002.xlsx-Supplementary_Table_2-SNN

Genes (27): MRPL11, PTRH2, CDK2, LPIN1, LAD1, ERBB2, PSMA2, FDX1, CCNO, PPP4R2, IL13RA1, TP53INP2, CPE, FAS, GMPS, CUL1, RHOF, CROT, PMM1, HMGA1, ACHE, SCARB1, IGFBP4, G3BP2, PAICS, BTG2, MXD1
Column: JCMM-28-e18520-s002.xlsx-Supplementary_Table_2-PLEK

Genes (27): SDHC, ACOX1, AXL, GPR3, CDR2, TIMP2, SLC25A1, TPD52L1, SS18, BMP1, CDH13, PDHA1, MPZL2, PIM1, FXN, COPA, ARHGAP29, STAG1, NHP2, DNAJA1, RHOH, EIF3D, RRP9, NOL3, TUBB2B, ONECUT1, XRCC3
Column: JCMM-28-e18520-s002.xlsx-Supplementary_Table_2-STAT5A

Genes (27): RASAL2, RAP1GDS1, CXCL14, SDC2, IFI30, SAMM50, CLDN3, TBC1D30, LUC7L3, TRAIP, GART, IGSF6, NOD1, MMP2, GRID2, NQO1, RFC4, ANKH, MEFV, LRP1, EEF1E1, MMP8, CLNS1A, DAP3, CDC6, CCND3, MRPS12
Column: JCMM-28-e18520-s002.xlsx-Supplementary_Table_2-DENND5A

Genes (27): PVR, CASP6, LTA4H, TCL1A, PRMT5, ICAM5, TRIM28, CEL, CCNB2, CA2, FCER1G, ITGA2, PRNP, AGRN, PPM1D, COX10, SLC25A38, MYO1E, GM2A, DPYD, F2R, SEC14L2, CFH, HPRT1, SCUBE2, CBR4, ARL4A
Column: JCMM-28-e18520-s002.xlsx-Supplementary_Table_2-CCND1

Genes (27): TACR3, CUL5, DOCK2, FLNA, PSEN2, NME1, PGD, RBSN, CXCL10, RSL1D1, VWF, CCL24, CDC20, ENDOD1, IL13, TENT5C, RHOT1, RPS12, PIF1, CLN6, SNCG, PLAG1, VHL, TAPBP, NEFH, BLVRA, SDF2L1
Column: JCMM-28-e18520-s002.xlsx-Supplementary_Table_2-DDX58

Genes (27): SRSF2, FKBP2, FOXO3, SERINC1, PDCD4, TAP1, AMD1, ACAA1, MYH9, EPS8L2, PKP1, ANXA5, IL6ST, RASA2, HNRNPC, ABCC3, HR, PAK1, TXN, MFAP5, DAPK2, PDE4B, FBXO34, SNX14, GPRC5B, DDX39A, SLC25A28
Column: JCMM-28-e18520-s002.xlsx-Supplementary_Table_2-SPHK1

Genes (27): CD209, HNRNPU, IRF6, ACADSB, PDGFB, PTHLH, COPS5, SMOX, SCARB1, RABGAP1L, FDXR, TM4SF1, CTSV, COQ9, PAM, LCP2, IRS4, DARS1, RDH11, MARCKS, GINS2, LSP1, PTPN1, XPO1, NEDD9, BACH1, BMPR1B
Column: JCMM-28-e18520-s002.xlsx-Supplementary_Table_2-CD80

Genes (27): GCA, TNFAIP3, WIZ, IRF7, CXCR4, MALL, TGFBR3, TTPA, LDHB, XRCC6, PDPN, B3GALT6, PBK, CAPN5, RDH11, GPX4, SLC6A8, SMC1A, NR3C1, VCAM1, TRIM29, BLCAP, IL12B, NCOR2, IL10RA, HNRNPD, APLP2
Column: JCMM-28-e18520-s002.xlsx-Supplementary_Table_2-TNFAIP8

Genes (27): SFRP4, IRF7, RHOD, AQP3, ACTN4, UNC13B, PKP2, ENO2, SLC25A3, HES6, MKNK2, ORC5, MAP6, ETF1, ACVR2A, SLC2A5, EPHA5, EHD1, REEP1, DHX16, MLLT11, CCK, PMS2, MRPS30, SSPN, SOD1, STRN
Column: JCMM-28-e18520-s002.xlsx-Supplementary_Table_2-CCNL1

Genes (25): PTCD3, ACTG2, LGALS1, PRSS3, INPP5F, EIF4A2, ATP1B1, LAMC2, TRIM58, SRPX, NUP93, PKD2, MRPL9, SOX10, MET, ASF1A, GCNT2, ST6GAL1, CD82, ABCB6, GCLC, CXCR3, TNFSF10, SAP30, CCNA1
Column: JCMM-28-e18520-s002.xlsx-Supplementary_Table_2-FUT4

Genes (25): SH2B1, SPRED2, PPIF, PHLDB1, PIGR, ATP2A2, SNN, NEGR1, LARGE1, RGS4, EXOSC8, EFNA1, GUCY2D, MAN1A1, MTHFD2, DCN, BDH2, COL4A2, LMO2, CLIP2, PRKCB, KATNA1, POLE3, TCEA1, RACK1
Column: JCMM-28-e18520-s002.xlsx-Supplementary_Table_2-CCRL2

Genes (25): NF1, AVPR1A, SLC25A12, HNRNPD, CDKN1A, POLD2, VWA5A, IGFBP1, PICALM, SLC2A8, CACNG1, CXCL9, SELL, MAP2K3, GMPPA, MYBPC3, CDC42, SLC31A2, ST14, DHRS3, CSRP1, CDH6, GLRX, MLH1, ENPP2
Column: JCMM-28-e18520-s002.xlsx-Supplementary_Table_2-SPSB1

Genes (24): NUP107, FZD5, SPHK2, HSPB8, POLA2, IRF4, NDC80, ADAM23, FDFT1, TCHH, PLXNB1, BPNT1, ITIH4, ACKR3, ITGA7, PIK3R5, PSMB8, TIMM50, PTPN6, NCOA4, HSPD1, SERPINC1, H2AZ1, SAT1
Column: JCMM-28-e18520-s002.xlsx-Supplementary_Table_2-TSC22D1

Genes (24): AIMP2, SPTAN1, MRPL34, ANG, SERPINC1, NFKB1, ITGA5, NT5E, PLCG1, F13A1, HDAC3, PROS1, TLK1, CDCP1, SYTL2, PRKAR2B, GDE1, NCF4, PAM, IGFBP2, ORC2, AIFM1, GAB2, HIRA
Column: JCMM-28-e18520-s002.xlsx-Supplementary_Table_2-B4GALT5

Genes (24): SGMS2, CCNK, UBE2D1, GPR87, TP53, TGFBI, SORBS3, CAPN9, DPYSL3, RPS6KA2, KCNH2, ISCA1, MCM4, TPST1, UNC119, CCNG2, SLC6A9, TAOK2, HIF1A, ANG, NRP1, NOP56, BATF2, RORA
Column: JCMM-28-e18520-s002.xlsx-Supplementary_Table_2-SIK1

Genes (24): TFRC, TBCD, KLF10, PC, NNT, CERCAM, MARCO, GAL3ST1, PPP1R15B, SOX9, HLA-B, LEAP2, RHBDF2, PPP1R15A, COCH, MRPL35, SYNCRIP, PRDX3, DCN, APOBEC3F, PPIB, TCF7L1, LIF, HSPA4L
Column: JCMM-28-e18520-s002.xlsx-Supplementary_Table_2-CLCF1

Genes (24): GATA3, NUDT15, TFPI2, NFS1, CCR1, ALDH7A1, TLE3, TGFB2, HES1, IDH1, USO1, SCD, MRPS18B, CSF1, TGM2, SIAH2, LATS2, CAPZB, JUP, HMGA1, NRTN, ARHGEF12, MDH2, CD14
Column: JCMM-28-e18520-s002.xlsx-Supplementary_Table_2-NFE2L2

Genes (24): TGFA, FKBP5, NFKBIB, ADGRL4, MBL2, GNAO1, DUSP5, DOCK2, IRF5, NT5E, SGCG, SERPINA1, EPRS1, HSPA9, IKBKG, NUCLEOLIN, F2RL2, PSIP1, PGRMC1, EIF2AK2, PPP2R5B, ABCA1, PLAC8, SMPX
Column: JCMM-28-e18520-s002.xlsx-Supplementary_Table_2-FOSB

Genes (24): FBP1, CTTN, CASP3, COX7B, SLAMF7, ISCU, MRPL15, ZNF277, DSC3, DEGS1, UNG, CYP17A1, UCK2, RAD23B, DDX39A, SLC2A1, TNNC1, ROS1, C3, STC2, IDH1, KPNA2, LYPD3, ITGB3
Column: JCMM-28-e18520-s002.xlsx-Supplementary_Table_2-PER1

Genes (24): EPB41L3, E2F2, MYLK, ARPP19, ATP2C1, TPD52, ACTB, USP16, HMGCS2, PYGL, HSP90AB1, TPST2, AMFR, MRPS15, GTF2H1, ISOC1, CA2, PDLIM4, SNRPB, PNMT, LDHB, SMC4, CFD, MARCHF2
Column: JCMM-28-e18520-s002.xlsx-Supplementary_Table_2-NFAT5

Genes (24): P2RY14, ALDH3A2, NADSYN1, CDKN1B, TNNI1, UCP2, COX8A, RPL34, ARFGEF1, CP, EGF, PHKG1, SYNPO, AKT1, RB1, IFITM3, SERTAD1, CTHRC1, RPA1, TUBG1, NDUFV3, NDP, PCSK1N, TOMM70
Column: JCMM-28-e18520-s002.xlsx-Supplementary_Table_2-ATP2B1

Genes (24): UMPS, PPP2R2C, MX1, MTHFD2, INHBB, FUCA1, BAG1, NDST3, HMGN2, TUBA4A, SYNJ1, SRPK1, ECM2, MYH9, RIPK2, PSEN1, STAT3, DHRS7B, ARG2, CD9, FGF13, BTG2, TCIRG1, HSP90B1
Column: JCMM-28-e18520-s002.xlsx-Supplementary_Table_2-IL12B

Genes (24): MIGA2, CRLF1, BHLHE40, LMNB1, FN3K, IDH2, PLVAP, CDKN1C, HNF4A, SRSF10, HRAS, MSR1, RXRA, IFNG, ISCU, ERO1A, NCOA3, HUWE1, MAD2L1, PPP2CB, WEE1, IKBKB, LIPA, ABLIM1
Column: JCMM-28-e18520-s002.xlsx-Supplementary_Table_2-IL6ST

Genes (24): PSMC4, PTPRE, MMP9, CALB2, SNRPD1, APP, DHX15, ADAM17, ABCG2, ABI1, HLA-A, MGLL, GRHPR, NR6A1, PTGIS, PRDX4, PCSK9, SORD, AREG, POLR2F, GSR, COL6A1, REG1A, GCNT1
Column: JCMM-28-e18520-s002.xlsx-Supplementary_Table_2-SLC16A6

Genes (24): ITSN1, RNF144B, CASP8AP2, DAAM1, ROCK1, NQO2, PHF5A, PCK1, PITPNB, MCM4, ABCB1, ACTC1, MDK, F2R, CCL25, MAPRE3, DGKG, FASN, AVL9, TNFRSF11B, IL15, IL6, TPBG, SOCS5
Column: JCMM-28-e18520-s002.xlsx-Supplementary_Table_2-ABCA1

Genes (24): PKD1, ALDH3B1, INHA, EPRS1, RPS5, AGPAT4, RNH1, GZMA, NDUFC2, MCM7, SMARCC1, ADAMDEC1, IRF8, GNG2, PCDH7, RSAD2, CLCA2, PEMT, TGFBI, OCEL1, CHPT1, DHCR7, FASTKD4, CEP192
Column: JCMM-28-e18520-s002.xlsx-Supplementary_Table_2-HES1

Genes (24): SPHK1, CGRRF1, ACO2, SLC12A2, IRF8, TAP2, PTGER3, GAS1, GALK2, MRPS22, MYBBP1A, SHMT1, BUB1, RREB1, SH3BGR, SRD5A1, CDK8, HSPA5, CCT7, CCDC28A, HKDC1, ME1, ADRA2C, IFNAR2
Column: JCMM-28-e18520-s002.xlsx-Supplementary_Table_2-BCL6

Genes (24): POR, LONP1, PRSS2, GMPS, PRPS1, IL18RAP, GEMIN4, CD74, GUCY1B1, CSRNP2, NDST2, CMBL, CTH, MAP7, ELOVL5, GMFB, FYB1, RABEP1, BARD1, EIF4G3, NOTCH1, HDGF, TUBG1, NOTCH2
Column: JCMM-28-e18520-s002.xlsx-Supplementary_Table_2-IRS2

Genes (24): HTR1B, ACP5, RAPGEF6, KLF4, AHCY, NEDD4L, DYNLT3, SCG3, ABI1, ATP6V0E1, UBC, DIAPH3, AMIGO1, TNPO2, MTHFD2L, TSC2, RTP4, RPS6, KIF2A, IL7R, CADM1, ACVR1B, NMT1, PLEKHG2
Column: JCMM-28-e18520-s002.xlsx-Supplementary_Table_2-SLC2A3

Genes (24): ATP5PO, PTGES3, PHYH, ADIPOR2, PPIF, TGFB1, SMAD3, TPBG, SLC10A3, OXTR, NUP153, CCL7, CASP4, RBM4, PRAF2, BMP2, CACNA1H, SNRPB2, FGF16, RICTOR, CD276, RAF1, ABLIM1, PPP4C
Column: JCMM-28-e18520-s002.xlsx-Supplementary_Table_2-CEBPD

Genes (24): SCG2, NUFIP1, CHST2, FDPS, TENM2, GPX2, ANKZF1, BCL2L11, SNX10, SOX3, ALDH6A1, PSMC4, F10, XPNPEP1, PRDX3, PSMC3IP, BPGM, MPC1, GSTO1, GAMT, IL2RB, FAS, MAP3K20, CCL5
Column: JCMM-28-e18520-s002.xlsx-Supplementary_Table_2-IL23A

Genes (24): CIRSR, CDKAL1, TWSG1, CAMK2B, ITGB3, CDC25A, SAP30, CXCL6, ENG, NLGN3, KRT17, HSPA8, OGFR, BRCA1, DBT, GPI, XRCC6, DYNC1H1, CDC20, METTL3, SLC24A3, CTSH, TAT, IL6
Column: JCMM-28-e18520-s002.xlsx-Supplementary_Table_2-SMAD3

Genes (24): F8, EPHB3, SKAP2, ARL4A, TUFM, SHOX2, TM7SF3, PNN, AFG3L2, FSCN1, FGR, PDAP1, RBM5, RBCK1, RAB17, G3BP1, CDC42SE2, MARCHF6, MMP1, PLK4, NDUFS3, GFPT2, KIF1B, SLC6A6
Column: JCMM-28-e18520-s002.xlsx-Supplementary_Table_2-TAP1

Genes (23): JUP, MAST4, GADD45B, PLAU, TNFAIP3, ELF3, COX6C, APOA4, MAP3K1, IL18RAP, NKIRAS1, ZBTB16, SRI, PLAGL1, STARD4, ARHGEF7, SGK1, RRP9, HUS1, RRAS, SELE, HSD17B10, HTRA2
Column: JCMM-28-e18520-s002.xlsx-Supplementary_Table_2-MSC

Genes (24): CASP7, ACP1, RBBP7, IGSF3, DMD, RIBC2, GNG11, LDHC, MRPL3, NOD2, PTPN14, CAPG, APLP1, IL6, DYNLL2, RAB34, ST14, LYSMD2, BUB1, KCNK5, RPE, CAP1, CDC45, APP
Column: JCMM-28-e18520-s002.xlsx-Supplementary_Table_2-IFIH1

Genes (24): APLNR, ARPC5L, CAP2, BTRC, MBL2, AKAP12, CIDEA, TYMS, AKAP10, CSF2RB, NCOR2, EXOC4, PTCD2, C5AR1, MYO1E, SKIL, MEIS1, PLPP1, CXCL13, B4GALT4, PDS5B, TSPYL2, ELF1, PRDX3
Column: JCMM-28-e18520-s002.xlsx-Supplementary_Table_2-IL15RA

Genes (24): CAPG, EMP3, ILF2, PGLS, ST3GAL5, SPRY4, DEPDC1, MOCS2, MAP3K1, TES, SLC3A2, NOP56, BIN1, ITGB4, MXRA5, HNRNPU, GPI, RPS6KA2, ACTA1, TGFB2, MGST3, UQCRQ, ERAP2, NGB
Column: JCMM-28-e18520-s002.xlsx-Supplementary_Table_2-TNIP2

Genes (24): NOTCH2, RRAGD, CLEC5A, ASB7, ISG20L2, SCN9A, ENPEP, NMU, S100A4, C1R, FOXC2, TIAL1, CBL, MXD3, KIF5A, EIF2S2, HTRA2, SRSF2, VDAC3, EIF5A, SLC66A2, SOD3, PEX14, VCPIP1
Column: JCMM-28-e18520-s002.xlsx-Supplementary_Table_2-BCL3

Genes (24): CD9, FOXO4, IMPDH2, RPS3A, TH, SHE, BCL6, NTM, GLS2, CASP3, LDLRAP1, SDCBP, HSPA1A, PPP1R8, IL6ST, LALBA, CXCR4, IER3, RFC1, BCKDHA, MYO15A, MT2A, HSD17B2, TACR3
Column: JCMM-28-e18520-s002.xlsx-Supplementary_Table_2-PANX1

Genes (24): SYNGR1, LRPPRC, COL5A1, RAF1, CCND3, ENO2, PDLIM5, COX6A1, SF3B3, PDCD2L, GSPT1, LRP10, ANGPTL3, ALDH9A1, CMKLR1, VAV2, GALNT1, NIN, SLC5A5, ATP2A2, SLC4A4, EFS, RNASEH2A, NUP98
Column: JCMM-28-e18520-s002.xlsx-Supplementary_Table_2-FJX1

Genes (24): GPC1, RETSAT, RHOT2, ST8SIA4, MEP1A, EWSR1, CCND3, KRT5, NOTCH4, CDKN2A, PFKM, GGA2, SH3BP5, PRMT2, NFKBIA, AKT3, PC, NEK7, NOP16, CHST8, IKZF1, DNAJB9, DLD, FAS
Column: JCMM-28-e18520-s002.xlsx-Supplementary_Table_2-EDN1

Genes (24): AK2, CCL13, TMT1B, SYMPK, LRIG1, BDNF, TST, PDLIM5, ALDH3B1, HMBS, MAP4K3, SELENOS, MERTK, ARL2BP, WDR33, HDLBP, KIF5B, ZNF112, ECH1, COL6A2, NHLH2, SORBS2, ADRA2B, SRSF7
Column: JCMM-28-e18520-s002.xlsx-Supplementary_Table_2-EIF1

Genes (24): ANGPT1, TFAP2B, ST8SIA4, MTF2, THSD4, ADAM12, CIT, CDC42EP1, STX4, TOP2A, BAIAP2, LTA, SWAP70, CYP2E1, RHOT2, DTNA, HACL2, ENDOD1, MYCN, CEBPB, RPL3L, GCLC, GNL3, RIT1
Column: JCMM-28-e18520-s002.xlsx-Supplementary_Table_2-BMP2

Genes (24): BAX, EXOSC7, PVR, UBQLN1, P4HA2, NCAN, SKAP2, XCL1, CKB, VCL, BCAT1, VPS50, PIK3R5, E2F4, SLC39A8, CLIC3, FCER1G, RETSAT, FKBP4, PECAM1, KIFC3, HNF4A, LY75, ING3
Column: JCMM-28-e18520-s002.xlsx-Supplementary_Table_2-DUSP4

Genes (24): TAPBP, STIP1, CD80, IL2RB, HTATIP2, NXT1, NDUFB7, MRPL23, BCL3, JPT1, MADCAM1, CXCL12, STAB1, LGALS3, MTRF1, PECAM1, RABGAP1L, IRAG2, CLIP1, SOD1, TGM2, SPARC, LTF, ATOH8
Column: JCMM-28-e18520-s002.xlsx-Supplementary_Table_2-PDLIM5

Genes (24): PDGFRB, NAV2, GLUD1, POP7, RAD23B, TGM2, SPDEF, DUSP2, SLC1A5, NOS2, MED24, SLC7A11, ATP4A, SLC19A1, ITGA9, VAMP5, PURA, CCSER2, H1-2, STK38L, DAPP1, ETS1, TNFAIP3, IRF1
Column: JCMM-28-e18520-s002.xlsx-Supplementary_Table_2-ICOSLG

Genes (24): IL18BP, HOXB9, PNP, SLN, YWHAE, DNTTIP2, ARPP21, RPL9, ABCF2, ICAM4, CD86, IRF8, SUPV3L1, AK3, PTPN6, SLIT2, SNAP91, CDH13, SYNCRIP, MEIS2, ABCB8, KHNYN, RPS10, RRP12
Column: JCMM-28-e18520-s002.xlsx-Supplementary_Table_2-GFPT2

Genes (24): AGER, ADCY1, WWTR1, XYLT2, SERPINB2, TRO, MBOAT2, NOTCH2, PHB1, EIF2S1, NINJ1, NFYC, ATP2B4, RAPGEF5, PAFAH1B1, EVI5, BCAT1, SELENBP1, P2RX4, SLC66A3, GRPEL1, MXD4, ZNFX1, ITIH1
Column: JCMM-28-e18520-s002.xlsx-Supplementary_Table_2-KLF2

Genes (24): PDP1, TNFRSF1B, AP4B1, ABI1, ST6GALNAC2, ATP6V0A1, TFPI2, DDX21, SEC61A1, ATP5MC1, CLDN5, WRN, ARID5B, FOSL2, ETV4, COLGALT1, IL9, POR, LYAR, TLX1, CD36, DHCR7, ARTN, CEP72
Column: JCMM-28-e18520-s002.xlsx-Supplementary_Table_2-TNC

Genes (24): CX3CL1, ADCY9, MICB, HMOX1, ACSM1, CYC1, GPX7, CD86, SULT2B1, CAST, APOL6, ALDH6A1, PPIA, IL27RA, CSNK1D, EFHD1, MPZL1, PIK3CG, PFKL, GPNMB, PAN2, UCP2, H2AZ2, ADD3
Column: JCMM-28-e18520-s002.xlsx-Supplementary_Table_2-SERPINB8

Genes (22): P2RY4, WIPF1, TPH1, SPC24, UQCR11, ITIH1, APOD, TGFB3, AKAP1, S100A13, CHST4, PABPC1, STAT4, OAT, ODF2, WASL, CCT6A, SLC28A2, DYNLT3, RAD9A, DYRK3, TYR
Column: JCMM-28-e18520-s002.xlsx-Supplementary_Table_2-MXD1

Genes (75): TNFRSF18, HAVCR2, HLA-DRB1, CCL5, HLA-DQB1, TNFSF4, MICB, PDCD1LG2, HLA-DPA1, CD40, TNFRSF14, CD274, TIGIT, IFNA1, HLA-DQA2, HMGB1, IL12A, SLAMF7, CD28, CD80, VEGFB, BTLA, TLR4, BTN3A2, GZMA, CD27, ITGB2, HLA-DRB5, CTLA4, HLA-DQB2, IL1A, CXCL10, CD70, TNFRSF4, LAG3, ICOSLG, IL13, PRF1, TNF, CD276, IDO1, HLA-DRA, IL2RA, CD40LG, TNFRSF9, HLA-DQA1, VTCN1, TNFSF9, ICAM1, VEGFA, IL2, PDCD1, TGFB1, KIR2DL3, HLA-C, CXCL9, HLA-DPB1, MICA, IL4, ICOS, ADORA2A, IFNA2, SELP, VSIR, KIR2DL1, IL1B, HLA-B, BTN3A1, IFNG, IL10, ARG1, HLA-A, ENTPD1, EDNRB, CX3CL1
Column: JCMM-28-e18520-s002.xlsx-Supplementary_Table_6-Gene

Paper: PMC11221067 (part 3 of 3)
